Paper: PMC6789122 (part 3 of 4)
Source: Rummagene, which extracts columns of genes from supplementary tables. Genes are given as human symbols even where the study used another organism, and not in the table's order.

Column: 41598_2019_50988_MOESM8_ESM.xls-Supplementary_Table_7-Unnamed_1
Caption: Supplementary Table 7
Genes (1205): TJP2, PRKCD, SORBS2, PABPC3, PPP6R2, USP33, PALMD, IFNGR1, CAPZB, SLC25A37, MUS81, CHST3, CKMT2, PSAP, C4orf33, SLC30A9, CSNK1A1, NID2, AMFR, ADH1C, HACD1, ASL, MRPS33, ALDH4A1, BCKDK, IVD, UBL3, TRIM23, ATP2B1, WDR45, HNRNPA0, ASXL1, ZFAND6, ELP5, OXLD1, RNF13, FTH1, DERL1, MOCS2, ZNF410, MRTO4, APEH, KPNA2, DIP2A, NUPR1, OGN, TBCE, CEPT1, RRP9, SACM1L, NAPRT, FDX1, PMEPA1, PHLPP1, TRIM2, RABGGTB, PDAP1, SINHCAF, UTP23, MTREX, RAB1A, VRK3, MTA3, CCT2, SEC11A, IARS1, DCTN3, CLU, AHCTF1, CHMP5, IBTK, LSS, CPSF2, IMPDH2, SLCO2B1, CDC42SE1, CFLAR, LAPTM4A, CCNY, ETV5, UBE2E3, SNRPB, POLD4, BBS4, RFK, MTR, BTBD3, ACSF2, ZBTB4, NUDT22, TMEM97, B4GALT5, NARF, NFIL3, ZNF136, SMIM19, STARD3, CRTAP, EPRS1, TXNRD1, NSMCE4A, UQCRC2, VPS26C, BEX4, DXO, ADAP2, CLASRP, LPCAT3, WAC, PSMC1, PLVAP, TET2, NRBP1, CHLSN, STXBP1, CMBL, SNX27, BKGD, DIABLO, PIAS2, AASDHPPT, EXT1, COQ4, ARL6IP4, PHIP, SHC1, AP3B1, SHARPIN, PRMT1, HOPX, SNAP25, HIF1AN, RRN3, HOXD8, OGDH, AP2A1, RAD1, REXO2, PPP2R1A, TWNK, AS3MT, DRC8, UCN2, MXRA5, PPID, SUOX, NEXN, CROT, ADH1B, DNAJC12, ALG13, REEP5, NDUFV2, RPSA, VCP, PGM3, FGFR1OP2, CBX5, MYL12B, TM2D3, TRAPPC5, SLC30A1, ARHGAP5, CTSS, NAGK, CTSD, BCAT2, TCTN3, BTF3L4, LARS1, ZNFX1, GPR108, SUCO, KPNA4, STMN3, CMTM8, EIF3E, TERF1, PDP1, MTSS1, COX7A1, WDR36, BCCIP, YBX1, RPL27A, HLA-DRB1, MRPS28, ZNF207, RNF31, LAMB2, RPN1, PKD2, NOL10, CD9, PPM1F, SF3B3, SLC31A2, CHD1, NAXD, GCAT, DDX17, LONRF2, LRRFIP2, TIMP1, PAPSS2, THYN1, PNO1, TRIP11, PLEKHA2, SLC35E3, GNAS, RBFA, BAP1, FAM241A, PCOLCE, ZFYVE16, RAD23A, RTF2, KCNQ1, ZNRF3, RRP36, SLC46A3, EPC2, TUG1, SFRP4, SUN2, BCS1L, EIF4G3, RPL7L1, TDP2, FAM32A, PPIG, SHISA4, RPS6KB1, BCL2A1, CIAPIN1, RBM34, MCTS1, APOD, RPS5, COX19, ASIP, DCTD, DNAJB4, MYL6, SIGMAR1, TLE5, TPD52L2, IER3IP1, SMAD2, PARK7, WTAP, SRRT, MRPS5, COPRS, PPDPF, GYPC, PIAS3, DAP, GRPEL1, SLC19A2, CSDE1, TUBB, NIP7, VAPB, RNLS, SLC39A7, ADPGK, HCFC1R1, RBMX, UQCRC1, TIMM21, ZNF326, RBL1, HNRNPR, CASP9, PITPNM1, MRPL20, ALDH6A1, TUFM, SPG21, KIAA2013, NDEL1, PPP2R5E, COPS6, NUDT21, GADD45B, DNAJB12, RGS5, NPRL2, YWHAZ, RPS19, ATP1B3, DNM2, VMP1, CFL1, HIGD1A, ZNF362, URI1, GRK5, PTOV1, EBP, CHMP1B, AIMP1, PDCL3, UQCC1, RALGAPB, MGARP, TRMT1, PPP6R3, NPEPPS, SLC2A14, POP4, SCNM1, CACUL1, SMARCD3, PRPF31, QTMAN, SSBP1, HSD17B12, ENTPD5, SLBP, U2SURP, RAMP1, UBA3, GRINA, SGCE, CHCHD2, NAPA, TTC1, KRT18, ZNF143, FBXO21, DDX39A, POLR1D, STAT3, AVEN, RAD50, ETFDH, C3orf62, STRBP, TMEM43, SDF2L1, CCNL2, GTPBP10, HEATR5B, GPD1L, LITAF, ZNF106, PFDN6, TMCO1, SDHD, MAPK1IP1L, SLC47A1, COPZ1, TXNL1, TRMT10C, RPS15A, ZSWIM8, NDUFS2, GNB2, SLC4A1AP, MRPL10, NOAZFP, CEACAM8, PRCP, EZR, TMEM9B, NDUFA11, MEST, SGF29, AAGAB, ELOB, SCARB1, CHMP2A, IL17RC, COQ2, MED8, CSRP1, HMGXB3, FCER1G, TRAPPC4, IGFBP6, ERCC1, SF3B5, PUM2, ENSA, CD53, CCDC85B, PPP1R9A, THBS1, PRNP, POLR3GL, PSMB8, NPC2, AHSA1, MRPL12, SUB1, MMACHC, GRAMD2B, JAZF1, CAMKK2, GUCD1, AKAP1, SCD, TESK1, ATG101, ESYT2, SLC25A1, PRAF2, ZNF43, GYS1, TCF12, TNS2, RPL22, LYPLA1, BAALC, TNPO1, PNKD, MRTFB, MT1F, TPGS2, RWDD4, SECISBP2, SLC22A3, SNAPIN, LACTB2, HMG20A, ALDH18A1, ZCCHC9, EFHD2, WBP1, EIF3B, POLR2K, BLOC1S1, LGR4, STK4, TSC22D1, PDXK, SELENOP, BRMS1, LMBR1L, EEF1B2, DYNLT3, CYB561A3, SMIM11, ECRG4, RPS6, LMAN2, IGFBP7, TOPBP1, NPLOC4, AP2B1, AUP1, ERC1, AKAP17A, TAGLN2, ENGASE, NPHP3, RBM38, PHYKPL, KLHDC8B, NDUFS3, KDELR2, BIN1, ZNRD2, ICE2, CD47, C10orf62, GPN1, FAM162A, FUBP3, IARS2, KNSTRN, RPL4, FOXO3, GPX1, KLF9, IMMP2L, FAM20B, TXNDC5, ANKRD36C, GGCX, TMEM88, BAHD1, NDUFAF1, PIGY, NDUFB5, C5AR1, TMEM187, SLC39A6, FAHD1, IFRD1, FBXW5, PPT1, WDR83OS, UBXN8, LRR1, C2CD2, OAZ1, MRPS25, KAT6A, BCAP31, KDM5B, PCMT1, TPM4, CUL1, APH1A, HAX1, BPHL, UBE2B, FADS6, C1GALT1C1, YPEL2, SERPINB6, TM7SF2, HACL2, CERT1, BCL6, DPYSL2, UGP2, CMAS, HPCAL1, HECTD1, CNOT2, IPO9, NR2F2, RABGGTA, VPS35, HOXA5, RAC1, TMEM165, SNU13, PRPF40A, NONO, ASNS, SUPV3L1, CSNK2B, ATP6V1B2, MRPL49, ANAPC16, HNRNPH3, ATP1B1, NCOA1, MAPK4, FAM13B, TECR, CDADC1, HIBADH, RPS19BP1, TARS1, SLC15A4, KBTBD11, CAPN1, PLPP2, FBXO30, PCNT, SHC3, BBOF1, SH3KBP1, MON1B, ACADVL, HACD2, FOXO1, P4HB, KDM4B, FHL2, FUBP1, SPOP, RIOK3, RBM26, RPL7A, CTBP2, SP110, PTP4A1, HSPA13, M6PR, CD164, DRAP1, TRAPPC2L, TVP23B, P4HTM, SYTL2, EIF3I, KCTD14, EIF2S2, NFYC, PLPP1, UBE2Z, SMAD4, ILRUN, HSD17B8, YIPF2, ATF3, KIFAP3, SKP1, DDX10, NLK, PTPN6, HMGN2, CUEDC2, NDUFAF7, EXT2, MEPCE, FLNB, ZNF770, DERA, VAMP8, TNXB, EIF3K, NQO2, SEC62, PDIA3, TNFAIP3, BTBD6, AOC3, SEPTIN10, SLC39A10, PSMD6, ACTR3, PBDC1, NDUFA8, CXCL12, KAT2A, FASTKD4, TMEM47, GALNT1, VSIG4, CYREN, FAM3C, UBR4, AQP5, HUWE1, HNRNPC, MRPS18A, MMUT, MUC13, ANAPC11, ACTC1, LSM1, PJA1, VASP, COPS7A, USF2, HMOX2, RPL7, BCL7C, ABI1, H3-3B, MCCC1, RAB5C, UBE2G1, CERK, AUH, EED, NAA38, KAT5, SMARCA2, RAB2B, PFDN2, ATIC, BECN1, DCTN1, UFL1, HYI, SS18, CDKN2C, VAMP3, INTS10, ELL2, RNF34, MPDZ, AAMP, SGK1, WASF1, DCXR, ULK1, MNAT1, GFM1, WDR37, FAM114A1, QPCT, POLR2I, GBA2, TAGLN, DPY30, PSD3, PLEKHO1, MSI2, EIF4A3, C3, SEC16A, TMEM107, VPS39, ACTL6A, WHR1, PARP9, CAMTA1, SATB1, TMEM60, IFNL3, TRIM4, RAI1, BOLA3, KLC1, ZDHHC3, FBXO22, BHLHE41, COX7A2L, CIB1, OPA1, MOXD1, SKIC8, METTL22, ATP6V1D, VOPP1, TKFC, SCP2, RXRA, LSAMP, PYY, RAB9A, BLTP2, ORC2, MT1G, RPL18A, PLEKHB2, OXA1L, EID1, TRIM38, TAGAP, SPRY1, TPRG1L, VAMP5, SPRY2, NELFCD, CD74, YIPF6, DNTTIP2, CYP11A1, ANXA6, UGCG, LDHA, ANKRD11, ATXN2, WSB1, PRPF38B, ATP5MC2, ZNF277, DDR2, DNAJC11, TAX1BP3, ZSWIM7, RPL15, CNOT10, SLC66A3, PHB1, CHSY1, BRD8, CNBP, AP1M1, FBXO9, PDCD6, EIF4A2, MCCC2, FUS, HPF1, EIF3M, MEIS1, RPL10A, PLPBP, RSRC2, UBE2G2, GATAD2B, SLC38A10, HSD17B7, ORMDL2, ADRM1, EMC4, VDAC3, S100A4, MAN2B1, KIRREL2, BRK1, PCBP2, STYXL1, LPIN2, G6PC1, ST8SIA1, APCDD1, CLOCK, MPHOSPH10, SLC25A38, EMC9, C7orf25, SHOC2, TMX2, MYLIP, KARS1, FDPS, LRPPRC, ZC3H14, TMEM167A, ZBTB38, OLFML3, RXYLT1, KCTD1, NECAP1, DLST, RPLP1, ETFA, DKC1, FAM53C, COX7B, CEP170B, SNX5, DEGS1, MT1E, RRP12, UBE2J1, CSTF1, GAS6, FYTTD1, SELENOF, HECTD3, DOCK8, CIAO2A, ZMPSTE24, FCHSD2, TOMM70, CEP170, ILK, SHTN1, SYNM, LEPROTL1, COPS2, RBSN, NIPSNAP1, HSD17B11, BAZ1B, CCAR2, WASL, SIRT1, SLC25A20, AMT, MED9, SEC31B, CD99, THRAP3, NDUFA9, HMGCR, ANTXR2, CUEDC1, IER2, SS18L2, C1orf54, SLC29A1, FARSA, EMC2, WBP4, SYAP1, DCUN1D1, DDRGK1, RNF145, SYNGR2, HPRT1, SLC25A11, ANKRA2, PIP4P1, ZNF221, CABIN1, RAB4A, PPIL3, RPL17, ACTR1A, PCSK5, MDH2, C1orf52, PABPC1, PCDHGB2, EXOSC9, GUSB, GOSR1, FBLN5, SSH3, PFDN5, PRDX3, NBN, CNN3, EDNRB, TTC8, NFKB1, RAB27A, AMOTL2, DNAL1, ARL16, RNF19A, CES2, ZNF3, PSMA4, ARPC4, DGAT1, SSRP1, TBCD, MACO1, ATP6V1A, MTFR1L, NUTF2P4, PAICS, NUP88, AAR2, NEK4, TAOK2, ALCAM, ARFGEF2, EIF4G2, NELFE, HINT2, SGCB, IQGAP1, STXBP3, CCND1, CAMK1, CYLD, BCAS3, MRPL28, HSD17B4, TRAF7, LAS1L, PLTP, VPS4A, MRPS12, DDX24, ARMC9, DHX16, FKBP3, CTSL, GALNT2, SDHA, TINF2, USP9Y, RBM17, MRPS27, RPL36AL, SARAF, ABCB1, GSS, PARP4, NDFIP2, H2AC14, PCID2, SAFB2, ZNF503, KDM1A, APPL1, SERPING1, LOC391322, PLIN2, GMPS, PKN1, IDS, MOSPD1, ARHGAP17, STUB1, SVEP1, PSME1, DYNLL1, TNPO3, GLRX, RBM23, MGST3, SEPTIN7, SRSF3, RSL24D1, S100A16, NDUFS8, EP300, AGPAT1, RRAS, UBE2D3, ZNF148, SHC2, C6orf120, MRPL39, FAM177A1, MBNL1, NTAN1, CDK2AP2, ATP6V1G1, DTX2, KLHL22, HSPB8, NOP10, ST3GAL4, CRYBB3, PGAM1, TRADD, NDN, DNTTIP1, PTPN11, PLPPR2, AP1S2, DIMT1, XPO6, SERTAD3, FBXW7, PLSCR1, THRA, VSX2, CLPTM1, MRPS14, TBC1D9B, TEX264, ZNF672, CCND3, ALDOA, AP1G2, TOPORS, PPP2R2D, UCP2, TFG, RAB29, FYRD1, PPP2R3C, ST3GAL6, ZNF24, MYLK, DUSP16, APRT, PRPF3, NOL8, POLR1F, TGFB1, MTF2, RAB24, NEU1, IFT80, BET1L, LYAR, ATG4D, GEM, FBH1, MAPK13, CCDC86, MBD1, TAF9, EIF4G1, HLA-A, STRAP, C12orf57, TMEM248, GNG5, COX16, NSF, TMEM33, FKBP8, CDKN1A, CAB39, IFFO2, SHQ1, IFT74, GNG12, CYP20A1, EPHA6, LPCAT1, C1QC, TOB1, WDR13, PEG10, ZFP69B, ZNF518A, SET, SLU7, SRRM1, NR4A1, SLC38A2, WNT11, GNAI2, ALKBH7, SETD6, VPS13D, CISD2, CSE1L, BZW1, CD93, EEF1A1, PLIN3, MOCS1, IRF2BP2, MED6, NSFL1C, TSC2, LAMP2, ITPR1, TIMCC, GORASP2, DNAJA1, VAMP2, SESN1, SAP30BP, R3HDM2, IL6ST, SMARCC2, CD83, PEX3, SH3PXD2B, CAPNS1, CLSTN1, COX11, IMP4, C1S, UBA52, TPST1, NDUFA7, FMNL2, USP21, MRPS15, MT1A, PSMB5, ZFP14, EIF2B3, ANXA5, LACTB, FIG4, SNX2, GABARAP, PTPN2, ZFPM1, RBPJ, CSRNP2, GOLM1, CYTH2, NUCB2, RALGAPA1, SRSF7, CYP17A1, CCN1, CALN1, ABHD12, DPPA3, RBL2, PLXND1, TPP2, EBPL, SNX6, CMTM6, WDR6, AMDHD1, ARHGEF3, HADHB, PLA2G4C, IRAG1, HSPA8, CNOT3, CDKN2D, IGSF9B, CLTC, GOT1, DDA1, GRN, HACD3, PTMS, IGF2, NFIB, SETX, TFB1M, AKAP11, LMO2, HSPA5, PSMB6, GPX6, TMEM63A, ZNF428, CRYZL1, SRPK2, MOB4, PARP6, DAZAP2, MATN2, TBC1D8B, WARS1, MED29, TRIOBP, MCAT, YY1, RASSF5, POP5, SCPEP1, DNAI3, DUSP5, MOSPD3, NAT14, METTL2A, ELAC1, ERP44, CENPV, DLG5, ABHD14B, PEX5, EIF3G, UFD1, RNASET2, NADK, LAMP5, NEUROG1

Column: 41598_2019_50988_MOESM7_ESM.xls-Supplementary_Table_6-Unnamed_1
Caption: Supplementary Table 6
Genes (1187): SAV1, DUSP4, LZIC, NEURL4, VPS4B, KRI1, UBXN1, ZNF253, MTMR3, SAC3D1, TMED7, DCAF12, NADSYN1, SFXN3, UBR3, RAB10, RNASET2, RASIP1, SHROOM3, ZNF334, FN3K, LRP1, ADIRF, CASK, PLCG1, CACYBP, POLDIP3, PIK3CA, PBX1, NMNAT1, SREK1IP1, CBY1, ZNF230, ZNF14, SORBS1, CAP2, DHPS, EDF1, MISO1, PTCD3, SUPT16H, SLC25A12, SNRPG, SIGLEC11, SIL1, MPP1, LRRFIP1, GCDH, FTSJ3, SON, ATN1, ZNF337, MAP3K7, ZNF716, GET4, AP2S1, TSPYL2, MED11, DNAJC8, NEK7, MORN2, RECQL, DCUN1D4, RNFT1, SLC39A7, THYN1, WDR26, COMMD8, ARMCX6, MAN2A1, SLC25A40, COPZ2, CAPZA2, TMEM68, C5orf47, H3C1, EXOC3, SLC4A2, HNRNPH1, FOSL2, TMEM129, MARCKS, SLC16A9, EDEM3, HSPH1, RNPS1, RPL35, SETX, PAK2, CACNB2, ING3, TJP1, CHST12, PIGH, TOMM40, GMPR, SRCAP, HMCES, FKBP5, MAPKBP1, ARFIP2, GSKIP, PSMD10, SRSF6, NDUFAF2, SERPINA5, RIC8A, SCD5, SUPT5H, HLA-F, SLC9D1, CDO1, TIMM22, ZNF493, MBD3, MAP2K5, TMED5, RBKS, METTL1, DCK, CEBPB, DPAGT1, TAF1L, TMEM14A, RPF2, PIK3AP1, ZNF3, NDUFAF4, LAMC1, IQGAP2, SULF2, MGME1, OCIAD1, CPLX2, ATP2A3, DST, NDUFS6, VDR, DNAJB6, ATP5MF, PCSK1N, ACOT7, FOXO4, VEGFA, BCL2L1, GNPDA1, EIF2S3, PGD, ERCC3, CACNA1D, ABCF1, DOCK10, PBLD, GPRC5C, PCBP4, RRN3, ERGIC1, EEF1AKMT1, ACTR3B, ETV1, DBNL, AMMECR1L, CDC42BPB, CCDC32, ACTN1, PPIP5K1, ARPC1A, TRAPPC8, C20orf141, ZNF749, CYP21A2, XAB2, PCYOX1, SLC4A3, ELMOD2, BRD2, TUBG2, CAPZA1, GOLGA2, MOGS, H3C7, DYNC1LI1, PLEKHA3, SCAMP1, ZNF611, RABEP1, TTC17, CALR, NDUFAF5, AIFM1, KCNK2, SLC12A4, UBN1, HLA-DRB1, CLDND1, SRPX, CYP2D7, PPP4R3B, MRPL51, METTL14, FAM133B, NUMB, TRIP12, ZNF471, CDC37L1, GASK1B, STAG2, PPP6R1, DNAAF5, RPS18, PROCR, FARP1, BET1, CSMD2, PHF14, SYF2, EGLN1, ARF3, LAMP1, HIGD2A, LIMCH1, SYNPO, GOLGA5, MANF, PWP1, TRIQK, KLF10, UROS, CEP192, B2M, IFT172, RTL8A, NLE1, SSRP1, INPP4B, DLG1, PRR13, NAGLU, AIDA, SEC61G, CUL4A, SSU72, PAGR1, DBP, PRCC, MED7, FLOT2, SPTLC1, AKAP10, CEP104, MTMR14, SSBP3, FTH1, GTF2I, BAG1, TOP2B, UNC119B, RGS3, H2AC18, ATXN7L3B, FDX2, YBX2, TCF7L2, FMR1, SNAI2, UBE2N, LRRC8B, CS, GNAI1, PYGO2, FAM50A, RNF187, CBLN4, RPS4Y2, CHMP4A, ACBD4, MAPK14, CCT7, RPL10, ZNF257, BMERB1, IFRD2, UBE2H, ZCCHC9, RNF170, H3C6, RBM6, CARS1, KAZN, PIGO, CDV3, RDH14, PDPK1, CFAP36, PHF20L1, GTF2F1, PDE8B, MRPL44, ANP32D, H2BC9, CREBZF, LTBP4, SPAG9, C1QTNF1, PRMT2, SH2B1, COTL1, TMEM42, N4BP1, GOLGA7, ZC3H7A, H3C4, CCDC6, FPGS, PROX1, ATF6, C19orf53, MARK4, TIMM10, IRF3, ZNF816, CTNNB1, CLPTM1L, NECTIN3, ELMO2, KLHL5, RABAC1, UBXN4, CWC25, TNFRSF14, PEAK3, CYBRD1, ZNF439, ZNF426, LAP3, PDCD7, PHC1, MTMR4, SPTAN1, CNOT12, MKNK1, LMX1B, DGUOK, HBP1, IFI27L1, SERPINH1, HMGN1, CALU, ARID1A, HNRNPH2, SEC24C, ZNF284, SDHA, SIN3B, LMOD1, MSL1, DKK3, NDUFA3, BOLA2, PRMT6, TRA2A, PITPNC1, NF2, TNFSF12, MRPL50, MLEC, ARLN, GIMAP4, MANBA, ZNF141, ZNF233, LENG8, DNAJC10, IFT38, MYEF2, ANK2, SF3A3, NLGN3, AP1AR, USP16, RBM14, PLCL2, ECSIT, NDST1, PTPN14, TFDP1, STT3A, COL27A1, FCGR2B, GOLGA4, LSM7, PHLDA1, NID1, CCNG2, SUZ12, ZNF587, TSHZ2, TUBB2B, CREB1, AHCYL1, GPAM, RAPGEF6, CNOT7, PIK3CB, GRN, STX8, MAN1A1, KBTBD4, UPF2, VPS35L, PRDM2, LRP4, YTHDF3, RPS6KB1, SNX4, DRC9, ARPC4, LSM6, ZDHHC5, GPATCH8, EPHB4, CDC26, GPAT2, HIGD2B, ZNF813, MACROD1, SPTB, MRPL17, NT5C2, SGF29, MEAF6, PPP2R5D, TMEM256, SERAC1, ERVW-1, UBQLN1, CYP27A1, IFNGR2, MZT1, ARL10, YBEY, WDR82, ADA2, CHD4, SNRNP27, EARS2, PRRC2A, AGPS, OTUD3, MYDGF, DDX56, CNPY3, GNA11, FLRT2, PTRHD1, BNIP1, NRK, TOGARAM2, PABIR2, DDB1, HMGXB4, SLC7A8, ARF5, RANBP9, ZNF823, SRP68, B3GNT6, NOP16, P3H3, NUP205, MRFAP1L1, BTF3, CRY1, VPS9D1, UBALD1, ZNF335, TPM3, HNRNPLL, PPCS, ANKIB1, EAPP, RCN1, SREK1, ZNF525, RNF14, ITGA2, TPRN, MXI1, ATL2, ZNF675, ACOX1, EGR3, DYNLRB1, ACTR1B, SLC35A4, CPQ, SUGCT, DNM3, STK25, P3H1, NCAPD2, ZNF138, NAA30, NOSIP, FAM114A2, UTRN, HARS2, OLA1, H4C13, RHOT1, ZNF738, SPG7, WLS, UBL7, HLA-E, PPP4R2, QKI, STX17, SAFB, RABGEF1, KIF3B, PABPC4, CTDNEP1, CLIC4, OBI1, ENTREP3, CUL5, DTWD1, TSLIG1, SMARCAD1, ACSS3, WDR74, BRPF3, THOC7, MLX, CADM1, TRIM45, SEMA6A, HERC2, COQ7, RANBP3, MPDU1, HLA-G, MED13L, MEMO1, ATG12, DLAT, SCARB2, MCEE, CEP120, OXCT1, MAP3K2, MED23, ECHDC1, CSTPP1, SNAI1, UBE2E1, NT5DC1, RPRD1A, TSR3, CIRSR, MAGEH1, BANF1, ERLIN1, TOMM22, TTC9C, JMJD8, SETD2, MRRF, CTDSP1, TMEM98, MTF1, SLURP1, TUT4, UBAC2, MGAT4B, ZNF791, RNF19B, SRXN1, B4GALT6, INTS14, RRAGB, PSMD8, HIVEP2, BTN3A3, TIMMDC1, MRPS21, TPRKB, RPL17, XPO1, SAT2, FAM120B, HDGFL3, RNF20, MT3, TMEM183A, PPM1M, POLR3E, RBCK1, ATAD1, CPNE3, FAHD2A, GAS2L1, WBP11, RRAGD, ZNF263, SMIM12, SSPN, AKAP8, ACADM, CA2, PSME3IP1, PLCB1, ASCC2, CREG1, GPBP1L1, LRRC39, ZNF208, ANGEL1, PGAM2, EXTL3, GGA2, RXRB, TBCB, BMS1, EEF1B2, ADGRL2, MDK, GCLC, ARHGAP21, VPS50, LSM12, GOSR2, PFDN1, AK3, GLRX5, HNRNPK, ANKRD10, CREB3L2, OCIAD2, G3BP2, ADO, METTL17, DNAJC19, EML4, SLC43A3, PIM3, F10, COG6, TMEM237, ARMC5, ZNF701, CDK5RAP3, CALCOCO1, VASH1, RWDD1, NAP1L2, PRRC2C, IL4R, ECE1, SCAMP2, CALM3, PLEKHB2, SAR1A, CDC50A, CNOT1, FAM107B, HLA-DPA1, MAD2L2, UAP1, DNPH1, MYBBP1A, KCNT1, TTC33, CYTH1, RCAN1, GSTO1, LSM5, ZDHHC2, PHF3, L3HYPDH, SCAND1, MFN1, BLOC1S6, ABCA5, ZNF888, RIMS2, UBR5, RPS6KA3, CLCN3, ZNF12, CRIPT, TAF12, TGFBR2, TMF1, HDAC3, ABCB4, DHTKD1, OPTN, NOP56, FUNDC2, ZNF665, CRIM1, METTL13, HTATIP2, HBS1L, H3C11, NIFK, ASH2L, NIBAN1, TRIOBP, PLAAT3, TM9SF1, WWP1, NAPG, STEAP4, PPFIA1, PLEKHJ1, CAST, ZNF420, PAF1, PRKAG1, MLF2, DRC7, BNIP3, ARMH4, GRK1, SLC25A26, SNAP23, SMIM26, EPOR, FBL, ZNF100, ZNF641, GSTM4, UBXN6, MCF2, SEMA4B, KCNMB4, BCL2L2, ST8SIA5, HDDC3, NETO2, RCOR3, CALY, PRPSAP2, DCTN5, RND3, BTG2, MRS2, PUM2, KDM4E, GSTM2, SMARCA5, RAD51C, GGNBP2, KDM4C, CLUH, KLHL20, GADD45A, RPS26, AKTIP, ARF6, PMF1, SLX9, HSDL2, GALNT11, RNF181, NPTX1, TMA7, VPS13C, DDX18, SF3A1, NMD3, SPAG7, SIMC1, ZNF28, EXOC5, FOXP4, TAF9, DESI1, ST7L, RBBP6, OS9, POLRMT, DNAJB2, ILF2, FAM217B, TENT4B, SDF4, ACAD9, RAN, RPS17, HOXB2, CD4, ZNF540, PSMD2, AKR7L, CYBC1, HSPA2, TANK, DHDDS, FNDC3B, ARIH1, NBPF10, PDRG1, LRWD1, DNAJC7, ZNF709, S100A13, CRK, HNRNPA1, GADD45GIP1, CHPF, RELN, CTSC, FDXR, NUCB1, SDF2, CTBP1, ZNF35, NR5A1, FHIT, PPIE, UBE2J2, SPOCK1, RPL32, VDAC1, PNN, CYFIP2, HNRNPC, GFER, TMEM11, BUD13, ENAH, SLC71A2, TOM1L1, SGSM2, ZNF75D, WDR46, ADAR, PPP4R1, ZNF132, MED21, LY6E, XRCC6, HECA, ZDHHC20, THOC2, BEX1, KIF17, TTC39C, SLC22A12, ENPP3, RASAL1, INO80, IRF2BP1, NANS, RPL11, ERGIC3, AGGF1, RHOC, MAT2A, IPPK, GSTK1, FRRS1L, PIP4P2, DARS2, ZNF699, RPAIN, MRPL35, PRDX6, NR1H2, PRELP, USP39, ZNF317, ILF3, TSPAN6, WNT4, ZNF571, IER5, XRCC5, PHF5A, IRX6, IRF2, DNAJC21, RANGRF, ZMAT3, RPL19, RPL36, ANTXR2, RPL37, TBKBP1, PYCR2, GIPC2, AKR1A1, TENT2, TNRC6A, OSBP, RPA3, JMJD6, WIPF1, SPTBN1, DMXL1, SLC20A2, TOX4, CLK4, RNF141, RAP2C, SQSTM1, TRIM44, DELE1, GIGYF2, GSTA5, ADAM10, CDRT4, PDLIM5, ZNF214, FNIP1, CETN3, RAB21, CD55, PPP4R3A, NBEA, KIFBP, PABPN1, BTAF1, GPAT4, MICAL3, KIF16B, APPBP2, RGP1, HIRIP3, SPAG16, GZF1, CDK4, ASNSD1, CCNQ, GNA12, NHLRC3, TSLIG3A, MRPL41, HLA-DQB1, APMAP, FAM168B, CCDC25, ZMYND11, FAM120A, FCGRT, RRM2B, FAM193B, SRP72, GOLM2, DDX55, KIAA1210, HNRNPA3, MYH9, ZSCAN25, HSPB6, IWS1, MTUS1, CDKN2AIP, TRIP10, MYOM1, PRDX1, NUDT14, NOLC1, ZNF845, GSTM3, VCPIP1, ZNF345, UNC119, BRF2, SNRNP70, RPS16, DMXL2, YEATS4, FGF12, DENND4B, SETD3, STX12, RAPGEF5, ST3GAL3, KCNJ12, CPOX, ZNF765, ZNF91, BCKDHA, SMARCE1, ATPAF2, ZNF117, DEDD, PPP1R8, ODC1, EPS15, SMURF1, LRRC47, UPRT, AAMDC, CD300C, SF3B6, ZNF681, ARB2A, MIEN1, NFKBIL1, FBXO11, NPTX2, ZNF418, PPP1R12C, CDC34, TIMM23, SNX21, PSEN1, UBTF, ZDHHC11, RPS9, TTLL12, ZC3H18, COA8, ZNF544, GNG5, HELZ, CDH2, STAMBPL1, ENG, ARHGEF19, AGAP3, TCEAL6, PTPRH, NNT, YIPF5, FXR2, C1orf35, FBLN1, NCK1, SEC23IP, ZNF17, GMPPB, RPS23, KIF5B, RNF123, CAPS, RHOQ, P2RX6, ABCC1, RANBP6, HSD3B2, PLEKHG5, DCAF8, ADSS2, NONO, BCAP29, RNF146, BCKDHB, EIF5B, ARHGEF10L, AURKAIP1, CTIF, PHF21A, PPP1R15B, SLC22A23, CD82, NMRAL1, DNAJC17, TCAF1, HPGD, MGST3, TAFA4, BRAT1, KLHDC10, RPS25, PLXDC2, ITGA8, SDHC, H3-4, PGAP6, ZW10, ATP5F1E, MANBAL, RALB, FAM167B, TSC22D2, PNMA8A, NPNT, FYB1, EPHX2, ENOSF1, NUDT9, RARS2, DHX57, DPP7, ZNF808, TXNDC11, PIGS, MCM3, ATP6V0E1, ZHX1, CREBL2, TBCCD1, LYNX1, HDAC7, BRSK2, TIA1, ZNF578, ASTN1, ZNF66, DYNC1H1, PNPLA2, NDST2, ENTPD1, PTGFRN, ZNF256, MRPL42, RPS15, APIP, B4GALT3, NUP42, LIN7C, OAZ2, SLMAP, ESD, MOAP1, VPS51, INPPL1, KRTAP13-2, TWSG1, DIMT1, BPNT2, ARCN1, PIH1D1, CHCHD10, UBE3C, DENND2B, DPCD, FAM13C, NDUFV3, CITED2, GATD3, GANAB, TWF1, SERGEF, CACNA1H, MKLN1, ROMO1, OMD, KIN, CZIB, ACOT13, NIPA2, MCOLN3, ZNF622, TMEM150C, VAPA, YWHAZ, ZNF768, ZNF711, CAMKMT, PITHD1, SRSF4, CLDN1, ARHGDIA, ATP5PF, RABGGTB, TMEM132E, ABCB6, HLA-DQA1, SPECC1, TDRP, NAP1L4, MTRES1, OTUD5, PDGFC, CANT1, COX6B1, TPCN1, ARL2BP, NR4A1, ITPRID2, PACSIN3, ANKRD36B, PCNP, LSR, ZBED5, RIPOR1, ROCK2, UFM1, RHOB

Column: 41598_2019_50988_MOESM6_ESM.xls-Supplementary_Table_5-Unnamed_1
Caption: Supplementary Table 5
Genes (986): OR56A3, RAD52, ATP13A3, DENR, TMEM53, UQCRH, DISP3, SLC44A4, JMJD1C, LURAP1L, CHERP, ELK1, MTRF1, REPIN1, NRXN3, RPL13A, ZNF185, ARHGAP33, TMUB1, TBP, TLN2, PAN3, PDCD6IP, ACYP2, YPEL1, SLC75A1, C1orf56, FCN2, TUBA4B, ZFP64, TMEM161A, OTUD1, PIGP, PDHA1, CACNA1C, H2AC17, PES1, LRRK2, ARHGEF7, ANKRD9, NHEJ1, PAX4, TMX4, RPL39L, VGLL4, CTTN, CYP8B1, DYRK1B, PEX12, SRP9, PKD1L1, KRT83, LZTR1, ERAL1, SHISA5, GREB1, ELL, POLB, TMOD1, BBS1, MUC5B, CCDC17, UBE2D3, TNFRSF25, R3HDM1, TAF6, EIF4H, GNA14, GRB2, INTS9, TRIM15, FHDC1, PDIA5, EPSTI1, SFT2D1, SIRT6, FSCN1, YDJC, SF3B1, LRTM2, ODAD1, HMGA1, ECHDC2, RPL28, MYO6, H2BC3, MTX2, FKBP11, TMEM50A, ARNT2, MAP3K5, IGF2R, ZFAT, EIF4E, ZNF75D, EEF1D, RORA, RARA, BDH2, UTP14C, KLHL29, LAPTM4B, CMC1, PIGG, KLF2, ELMO3, TMEM223, AKAP12, RBM48, TNFRSF13C, FZD4, PSMB7, SNX33, LRPAP1, LAMTOR3, OR9G9, AMIGO2, PLCG2, TPD52L1, RET, FTL, PAIP1, TCP1, NFX1, EXOSC8, SLC71A1, MARK2, COL6A3, GGA3, SPRED3, PSD4, OR52K2, DLK2, TXNL4A, LTBP2, NMNAT3, FIZ1, UXT, API5, TDRD10, USP42, FNBP4, NES, PLEK, KCNK5, GAS2L2, RETSAT, ORMDL1, CEBPD, ADM, DNHD1, ZMYND10, FBXL3, LATS1, FGG, NFAM1, AP3S1, SCMH1, NPW, IGHMBP2, MEGF9, ITPR3, SLC39A4, SLC16A8, HACD4, TMEM214, USB1, TAGLN2, ANKRD13C, CFAP92, MIMS2, GPBAR1, EIF1B, DES, VWA2, ZBTB44, PLIN5, C11orf71, NAP1L1, IGIP, LZTS1, NPAS2, TFAP4, EFNA1, CRTC3, SHANK3, AOPEP, PPM1B, SLAIN2, ADAMTS4, PPP4R3B, ZNF135, LUM, CDK2AP1, ATP9A, PDE4C, MEGF6, BTBD17, RIPK3, RBM15B, GTPBP8, PTPRF, SLK, PDGFA, ADAMTS15, WDFY2, PRLHR, C2CD4C, CSNK1G2, C2, MLXIP, SAT1, SRCAP, DNMT1, TNNI2, PLXNA4, RPS17, ABCA8, RNASEH2C, TMEM247, ATXN7L3, CEACAM3, UNC13B, DDX3Y, RALBP1, CCDC78, NRG1, ZFYVE19, INSM1, CCDC34, VAMP7, SPOCD1, SLCO4A1, CLDN9, B3GALT6, RNASE4, ZBTB11, PTCRA, ZNHIT6, PLXNB2, HNRNPM, RPL21, CFAP65, SHKBP1, TUBB3, PPY, FOSL1, TPSG1, POLE, FAM178B, ZNF681, PTGIR, CISD1, PDZK1, UBE2B, RTN4R, CD24, RPL26, CLGN, FAM163A, PYM1, TMEM101, TNFRSF21, GSDME, ITPRID1, KCNC3, SPATA25, FABP4, CES5A, IQCF2, EMC10, C14orf119, TTC14, PNPT1, MUC3B, SAMM50, SHANK1, BPNT1, MSI2, PRSS36, UBQLN4, MAJIN, FKBP14, DPEP3, ECI1, RAB33B, ALDH4A1, MPI, PIGA, PER3, CTRC, AIFM1, MCRS1, AHR, RAD9A, SQLE, HLA-DQB2, SF1, TNRC18, LRRC40, ASPHD2, SLC2A4RG, ANXA8, INPP5K, PSMC2, EHD1, ETNK1, DECR2, METTL25B, FBXO28, MEIOSIN, MBLAC2, PGC, ANKRD37, ATG2B, MACROD2, C10orf95, MNT, SNRPG, BOLA1, FOXG1, DSTYK, POU2F2, TFRC, REEP3, HMGN2, MGAT5B, CTNND2, C1orf174, RPS2, PDXDC1, SPEN, ATG4B, DAXX, TIMM9, MSH2, OR10H5, SARM1, SNCB, SNW1, SELENOK, COL1A2, PTPN13, CDK5RAP3, NEUROG2, PTGFR, RPF1, XCL1, RIN1, ARHGAP18, NXNL1, CHCHD3, PNPLA5, UPK3B, WASHC3, PGRMC1, MTFR1, VSTM2L, AARS2, H4C6, RSRP1, PTP4A3, ATF7IP2, CDC42, HSPA12A, ISYNA1, IL27, PEA15, ASB18, CALB2, H4C3, RHEB, AGXT2, GTF2IRD1, CXCL2, GP1BB, PTK2B, PNRC1, CHN1, GULP1, ADA, CENPVL3, PLB1, SLC25A22, RPL14, WFDC1, GALNT17, RAB6A, DCP2, CAMSAP3, CRIP1, PMPCB, SNAI3, EHBP1, RPL7A, LILRB4, BEST4, PRMT2, UQCR10, H4C4, NFU1, EFNB3, WDR62, PIK3C3, TNFRSF10B, EIF3E, LMO7, RPS23, NUDT10, GTF2H5, KIAA0319L, SLC16A13, LPIN3, TNK2, NKG7, HES5, CHP1, SPRR2B, PAK4, UBE4A, NAA10, SKP1, FXYD6, MAGED2, FBXL16, RPS6KL1, ZC3H4, GSAP, MAPK15, AP5B1, MLLT6, CRYZL1, TRAPPC14, ECPAS, PPP2R5B, RBM19, KLHDC7B, FTH1, IFITM5, EXOSC4, GZMM, UQCC4, FAM111A, ARHGAP36, SPATA31E1, ASB16, GALNT15, NAF1, HMGN1, MPZL1, ICE1, SLC25A35, SNTB2, GLB1, RETREG2, PACSIN2, NDRG4, RPL36A, NEIL1, FRG1, CD69, NFKBIZ, TRIM8, COX11, HNRNPK, PWP2, FXYD7, CDKL4, OR6B3, NKD2, GARNL3, ZDHHC22, ANXA2, SUB1, CCDC71L, GPR37L1, UQCRB, P2RY11, IFI6, TAOK3, COMMD4, GPLD1, MINDY3, KCTD21, IGLON5, AGRP, TMEM87A, CCL1, HYDIN, IGFL2, CLIP1, EYA2, CHCHD6, FGF1, RPL5, SH3BGRL3, TP53I13, PRKRA, YIPF3, SLC51A, WDR41, MUSTN1, DNAJC3, TMEM109, KMT2E, ITGA10, LRRC61, RGN, PSPH, KCNK12, ACO1, SPRR2A, AMELY, LY6G6C, FIBCD1, TSHZ1, DDAH2, STK16, ELFN2, GCNT1, ADRA2C, CCT8, CPSF7, ZNF451, ELANE, CIMAP1D, RPS27A, CFAP20, NOC2L, ABCB7, MEIS2, ARHGEF9, PTGER3, DPH7, CYCS, GIT1, NOB1, ZBTB5, UBE2O, NR1H4, OR13J1, YARS2, CNDP2, THEM6, C20orf141, SMAD3, RMND5B, UBB, FOXN3, EME2, DUSP12, SEC61B, HMGN3, SEMA3C, TLK1, GATA2, LYRM9, PDCD5, GOLGA8A, CNOT6, INS, SNX24, FSTL1, MRPS16, VPS13A, PHYHIPL, HADHA, PROS1, TERF1, OR4D1, HELQ, NRBF2, ITGB4, HTATSF1, EEPD1, PDPK1, NREP, ASTN1, MRPL22, STXBP5, PRLR, NSRP1, SMR3A, NKX1-2, AXIN1, ENPP7, CCNL1, TBCC, SLC35B1, ACSS1, LRRC71, SLC6A3, TAF1C, POLR3K, SUSD1, LRIF1, CLDN14, ACE, PPP1R1B, GSPT2, SETDB1, AOC2, RPS24, KAZN, COL3A1, TMC3, DHFR, DUSP15, NIBAN3, HLA-C, SYNRG, OAF, TMBIM4, NLRX1, CCDC88A, TAS1R3, NDUFS1, GTF3C6, UBE2D4, SRP14, CYB5A, CDC42BPA, RGS11, FBRS, CDC5L, PATE1, FCHSD1, METTL23, SLC6A18, CCND2, GGN, ZNF581, CWC22, PRODH, PSEN2, TSLIG2, FSAF1, VEZF1, LRRN4CL, JAG1, GBP2, NOM1, DCAF13, CEP95, PWWP3B, WDSUB1, STRA6, KRT84, IL17RA, KLF3, CARTPT, JPT1, DMAC2L, RPS4X, G0S2, NEK1, PCK2, RPL37A, SCNN1A, JUN, UBE3A, DENND10, JUP, HEXIM2, BIN3, DCLRE1C, ARHGEF40, SFI1, GPAT2, CCT6A, RAPGEF2, COA4, MRGPRX3, PNRC2, IL27RA, ARMCX5, HNRNPC, ZNF839, OR10H1, KRTAP3-1, MUC17, CHM, PCGF5, RRS1, RPS10, MRPL15, GLIS3, RREB1, CRISPLD2, AP3S2, DHX36, TCFL5, COX7C, ACOT8, DDHD2, SMOX, ANKRD30B, NELFE, PRPF18, ACP4, HAMP, PBX4, TRAF3, LDOC1, S100A10, SCAF4, TEX30, NR3C1, GRB14, ZNF655, BEX3, HINT1, VMA22, MGST2, FGD3, CD300LF, GAB1, PCP4, ZG16, ANKHD1, DYNLT2B, CCDC85C, DUSP21, CHRD, ECHDC3, HECTD4, FOXL2, SDF2, MCF2L, ZNF274, IL1RN, AKR1B1, PSMD14, EXD3, TJP3, TM4SF18, TIRAP, BASP1, TLE4, PSMD12, DLX5, PRADC1, SLC35E4, ADGRB1, N4BP1, OR6Q1, H4C16, CKLF, SHOX2, DSN1, SCG5, MCM2, RABEPK, PPIF, ZMYM4, SMIM29, RNASE2, LHFPL4, LRRN2, NOS2, GPR35, OR52E2, GJD4, GYPE, CRLS1, MRPL1, ZNF518B, AKAP13, ARHGEF10, NUBP1, FAM174A, PYGL, ALOX5AP, TNIP2, SPAG8, TMEM184A, PRAG1, DNAJC19, AKTIP, GBX2, CYP46A1, ATP5PD, SHPK, ROBO4, NFATC4, SPIB, ESM1, TRIM14, PEX11B, DEK, TMEM216, HTR1D, LGALS1, ZDHHC8, RPL9, COLEC12, TMEM176A, SLC25A45, BMPR2, PHLDB2, TTC7A, PAX1, RNF44, OPHN1, MATR3, CCDC97, IMPA2, HMG20B, HEATR5A, GRWD1, RPS29, PEX7, DUS2, NME7, AKNA, SLC36A2, FOXM1, CHST6, ACAD10, FAN1, ENY2, PDGFD, CTSH, NUDCD2, CDH23, AK2, PLCL1, IER5L, NDUFB4, DCST2, SQOR, C18orf21, TMED2, RPS8, TMEM218, TMEM86A, OR52E6, NAIF1, CPT1A, MBTPS1, RTCB, CHORDC1, NUP210, LCE2B, NDUFAB1, RPL23A, DPYD, PRKCA, SLC9A7, SLC25A5, SMG6, MVK, CEP15, RAB1B, SLC24A3, CDC25C, RALA, VSNL1, RPL24, PAPLN, CDK7, VARS1, TMEM184C, RAC1, H1-10, HID1, CLCC1, TCERG1L, FAM219A, PPT2, PPARA, PIK3C2B, MYL12A, ZNF140, FBXL19, ATP11A, NACA2, MACROH2A1, KIR2DL3, MPV17, EXOC6, ATP6V1H, DMRTC2, BRWD1, SEC23B, LIF, FBP1, ENPP2, NUP62, BAIAP2L1, ZNF92, MRPL13, RPH3AL, STX3, CDK6, EIF4E2, ZNF579, TRIB1, FBXL8, ZBED11, SPATC1, POLR2G, ODF2, CARHSP1, TEX10, EPB41L2, MSL3, FOXA3, VWA5B1, MRPS17, SAMD14, SIM2, PTPN18, JTB, HTR2B, ASAP2, UBE2L3, SLC36A4, PLEKHH1, PPP1R13L, PTPRA, UBE2D1, POFUT4, ORC4, PKD1L2, BAIAP3, MRPS10, TMEM131, MORC4, C10orf71, YES1, AGFG2, IL17D, CWC27, GPAT3, MEGF10, ITPRIPL2, EIF4B, PIGB, TMEM164, ATF7IP, HCST, ZNF93, THAP12, IRF5, COL2A1, SUSD2, CLK3, TMEM138, MICU2, MLH1, MAP3K13, LRRC59, TRA2B, MAFG, RSPH14, PAQR5, ARHGAP32, LYRM7, PLXNB3, KBTBD12, TM2D1, ALS2, SRF, ABHD17A, PEX19, IL20, UBAP2, TH, NCK2, RPS25, PECAM1, MRPS18C, VPS4B, NAA40, OTUD4, TMEM200A, CYP3A4, TMCC1, LLPH, NHP2, GARIN5B, PSCA, JADE3, FUNDC1, HIP1R
